Gene lists read by software from the paper's tables and supplementary files (Rummagene). Names were converted to human gene symbols, whatever the organism studied; row order is not kept.

Genes (6): ATP5PF, F2, F3, F5, F8, F9
Column: PCN5-3-e180.nxml-Table_2-ICD_10_code

Paper: PMC11114341
